Paper: PMC5441873
Gene lists read by software from the paper's tables and supplementary files (Rummagene). Names were converted to human gene symbols, whatever the organism studied; row order is not kept.

Column: elife-23379-supp1.xlsx-Sheet1-Human_Ortholog
Caption: brain-specific riboprobes to visualize a range of progenitor and postmitotic populations throughout the brain (**Supplementary file 1**)  Whole mount in situ probe library.All probes used for automated 3D phenotyping are listed along with the forward and reverse primers used in PCR cloning.DOI: http://dx.doi.org/10.7554/eLife.23379.024
Genes (16): TH, FEZF2, SLC18A2, PAX2, TBR1, DLX5, SLC17A7, SST, SLC6A9, OTP, ZIC2, ASCL1, NEUROG1, SLC17A6, TPH2, GAD1
